Paper: PMC10184777
Gene lists read by software from the paper's tables and supplementary files (Rummagene). Names were converted to human gene symbols, whatever the organism studied; row order is not kept.

Column: NIHMS1893725-supplement-supplementary_tables_1-12.xlsx-Table_S4-Unnamed_7
Caption: without known breed ancestry, and other canids. Our whole genome dataset comprised 688 dogs (**table S1**)
Genes (9): KRT71, MC1R, ALX4, ASIP, FGF5, TYR, TYRP1, MLPH, HPS3

Column: NIHMS1893725-supplement-supplementary_tables_1-12.xlsx-Table_S5-Unnamed_1
Caption: without known breed ancestry, and other canids. Our whole genome dataset comprised 688 dogs (**table S1**)
Genes (13): AKT3, PMEL, MALRD1, CACNA1A, JARID2, MGAM, ASIP, CWC27, ALX4, MAGI2, MC1R, PPP2R2A, EPAS1

Column: NIHMS1893725-supplement-supplementary_tables_1-12.xlsx-Table_S6-Table_S6_Gene_ontology_for_homozygous_missense_variants_from_Balto
Caption: without known breed ancestry, and other canids. Our whole genome dataset comprised 688 dogs (**table S1**)
Genes (24): COL6A1, TFCP2L1, GCNT4, NF1, TGM1, THRB, SEMA7A, FRZB, POU2F3, SEC24B, NEB, PTER, TSPEAR, SEMA6B, TTN, KRT10, GPAT4, SHROOM3, ATRX, AP3B1, JAK2, CPT1A, CCNT2, MYO9A
